Paper: PMC10043000
Gene lists read by software from the paper's tables and supplementary files (Rummagene). Names were converted to human gene symbols, whatever the organism studied; row order is not kept.

Column: 41598_2023_30904_MOESM1_ESM.docx-0-Upregulated_DEGs
Caption: further identified 924 DEGs, including 512 upregulated DEGs and 403 down-regulated DEGs. Supplementary Table **S1**  Supplementary Information
Genes (63): AKR1C3 RSRC2 ACAD10 PDLIM1 LRP4 TAOK2 HEY2 ITFG2 ID3 PPP1R3D KCNE4 VCAM1 CD3D PYCR1 ANP32B AFG3L2 BICRA GRAMD2B APP PXDC1 CDK5RAP2 LPGAT1 STAT5A ZNF335 CCNC RNF41 GRAMD1C PCDH12 RARRES2 PI4K2A TEX10 ANKRD28 HLA-DRB4 CDS2 CXCR4 CCNP MFN2 APPL1 MLPH NSUN6 CDK5R2 BAZ1A CLEC1A FXYD3 RUFY3 WDR12 BLTP2 HSP90B1 SLC25A46 RAMP2 PLSCR4 HSD17B7 PIK3CB TIMM8A MT1M IL10RA RAB13 NFATC4 DGKB CDC14A DDIT4 AEBP1 ARHGAP5

Column: 41598_2023_30904_MOESM1_ESM.docx-0-Upregulated_DEGs_1
Caption: further identified 924 DEGs, including 512 upregulated DEGs and 403 down-regulated DEGs. Supplementary Table **S1**  Supplementary Information
Genes (65): RHBDD3 PLXNB1 MFHAS1 MZT2B EFHD1 FBXO38 PFKFB3 COPB2 PSMD4 ACOX3 DDX56 NHERF4 RNPEPL1 GUCA1B CXCL1 TCIRG1 LCMT2 SLC7A9 ZC2HC1C PPM1F H1-2 SERPINI2 PTPN13 NMB PDLIM4 SLC38A7 CSK SYNPO PSTPIP1 TRIL IQGAP1 OSBPL11 MUC6 PLAAT3 MYOM1 PRR14L PRMT2 CFHR2 TGFBR3 SOX9 NCOR2 NKX2-2 WDR82 EPB41 FOXD1 FOXO4 ZSWIM1 PPP1R16B MICALL2 MT2A IGF1 TBX6 UMPS PARP4 DVL1 TLN1 RASL12 P2RY6 EMC10 ZCCHC24 CDIP1 ADD1 ABL1 VEZF1 GOLGA8A

Column: 41598_2023_30904_MOESM1_ESM.docx-0-Upregulated_DEGs_2
Caption: further identified 924 DEGs, including 512 upregulated DEGs and 403 down-regulated DEGs. Supplementary Table **S1**  Supplementary Information
Genes (65): SUB1 ZNF500 STAP2 CBR4 DSTYK XRCC6 ACADS NBAS LPAR4 MAGI2 CASP7 A2M MT1H RHOQ SLCO3A1 SECISBP2L SPR FUT6 PMEPA1 RUNX3 EVC LTK CHD1 COPS8 TOB1 EMC3 CYP4F12 RALA UBE2W MATN4 CLDND1 TAF15 TMEM106C PODNL1 KLC2 WDR13 LPAR1 UCHL5 POFUT1 SIGLEC1 GSDMD ELF1 MAP1B MT1F NXN SLC2A1 PRKRA CERT1 VGLL4 PTH1R PIP ZNRF4 S100A8 COL11A2 FAM162A MT1X ENTPD2 HSPB8 DENND1C LCAT PTMA RAB1B SGSM2 DBR1 CEBPB

Column: 41598_2023_30904_MOESM1_ESM.docx-0-Upregulated_DEGs_3
Caption: further identified 924 DEGs, including 512 upregulated DEGs and 403 down-regulated DEGs. Supplementary Table **S1**  Supplementary Information
Genes (65): CYP4F12 STAP2 PAAF1 FTSJ1 MAGI2 MLC1 GALE DSTYK FOXC1 PODNL1 TMED10 TEX261 CERT1 VGLL4 GNA12 RHBDF2 ABLIM1 FUT6 UCHL5 SCML2 PRDM12 KLC2 MYL3 S100A8 MAFF PML TSLIG3A LTF WAS PRDX6 LUZP1 MATN4 PTEN EXT1 LTK RAB1B WDR13 ARHGAP44 RALA CLDND1 EVC RHOQ COL1A1 PIP TNFAIP2 APLNR DENND1C RBM25 COPS8 ALDH5A1 GJA4 GADD45G PTAFR AMOTL2 SENP5 LRP10 BAG3 ZNF500 TRMT61A GSDMD CEBPB UBE2W ESPN SPI1 A2M

Column: 41598_2023_30904_MOESM1_ESM.docx-0-Upregulated_DEGs_4
Caption: further identified 924 DEGs, including 512 upregulated DEGs and 403 down-regulated DEGs. Supplementary Table **S1**  Supplementary Information
Genes (64): MYL3 HDAC5 ERF APLNR PAAF1 GALE ABLIM1 PML MED14 GADD45G GJA4 H2AC6 EXT1 RHBDF2 TEX261 PCOLCE PTEN RBM25 POLR1G KLHL21 TRMT61A WAS JAK2 MSX1 RTN4 LUZP1 LRP10 PPIG SPI1 AMOTL2 CNN2 PRDM12 SENP5 MLC1 TMED10 LCN2 MAFF DND1 FTSJ1 COL1A1 TNFAIP2 PTAFR SYT11 LTF ARHGAP44 ELOB POU3F2 TMEM47 IRS4 BAG3 ALDH5A1 PRDX6 SCML2 TSLIG3A GNA12 COL21A1 CPNE3 APEX2 FOXC1 NAPG ECE2 SNTA1 PAX5 ESPN

Column: 41598_2023_30904_MOESM1_ESM.docx-0-Upregulated_DEGs_5
Caption: further identified 924 DEGs, including 512 upregulated DEGs and 403 down-regulated DEGs. Supplementary Table **S1**  Supplementary Information
Genes (63): HSPA12A EVL ASIC1 SERPINA5 FMO2 SDAD1 EPB42 HDAC2 APOL3 SYNC PAX6 PRRG3 CFDP1 PTMS B4GALT2 SENP3 UBE2Z ENTREP1 IL3RA SH2D3C PHEX PNMA3 CLNS1A RAF1 HOXB5 BARX1 CBX3 CERS4 ACTMAP PGLYRP4 TOP1 S100A4 TSC2 VASP UBE2D4 MXRA8 HIF3A GLTP CNTRL ASIC4 RRP1 VAPA MAP1A DAP3 TMF1 FHOD1 NECAP2 GPATCH8 ALDH4A1 FBXO24 PRMT1 SH2D2A PLXDC1 SLC12A7 PTGIS NEFM THBS2 SOX4 S100A12 TGFB1I1 ARTN MAPT IRF2BP1

Column: 41598_2023_30904_MOESM1_ESM.docx-0-Upregulated_DEGs_6
Caption: further identified 924 DEGs, including 512 upregulated DEGs and 403 down-regulated DEGs. Supplementary Table **S1**  Supplementary Information
Genes (64): TMEM184B CDC25A HAP1 SULT1A1 EFNA1 SKI PSMD5 STK24 RPS21 RPS19 STAG1 GEM PRPF18 A4GALT TPP1 KIF1C SLC2A9 ATP1A2 LIMS2 DDX24 FOXF1 DELE1 NFAT5 CLDN15 LAMB2 USP48 METTL22 RBM38 CEP57 EP300 CARM1 MERTK ZNF274 MKRN3 TTC27 CAVIN3 FLRT1 RPS6KB2 PRPF38B AQP3 SLC12A9 R3HDM1 CD248 RGP1 TMEM40 SEMA6A SPG21 MPP2 DSPP SNX11 EMX2 IL1RAPL2 HAUS3 MYCN UBQLN4 GP6 GPR4 LSR TMPRSS5 COPE NTRK2 ITGA10 GRIK2 MYO1C

Column: 41598_2023_30904_MOESM1_ESM.docx-0-Upregulated_DEGs_7
Caption: further identified 924 DEGs, including 512 upregulated DEGs and 403 down-regulated DEGs. Supplementary Table **S1**  Supplementary Information
Genes (64): DLGAP2 LETM1 TNFRSF14 TSPAN31 PPP1R13L UROD NUPR1 CLDN5 APOD NEU3 KCND1 SIRT5 EMP3 G0S2 KCTD17 MRPL20 CYCS BHMT2 TTC31 FGR NRIP2 TRAF3IP2 LYL1 ATP5F1E HIBCH MED27 INHBB CYP4A11 ADD3 NRXN2 IL17RB LZTR1 DNMT3B AMPD2 PRKDC TRIM38 ALX4 ADRA2C TXNL1 CAV1 TCFL5 WBP1L CHD4 RNF122 RAPGEF3 MICAL3 KIFC3 DAZAP1 CDH22 RABGAP1 PARP6 PALM R3HDM4 FDFT1 USP4 SFXN1 ANKRD12 FOXJ1 HDGFL3 STOML1 INPPL1 KIF22 MAPKAPK3 BIRC7

Column: 41598_2023_30904_MOESM1_ESM.docx-0-Upregulated_DEGs_8
Caption: further identified 924 DEGs, including 512 upregulated DEGs and 403 down-regulated DEGs. Supplementary Table **S1**  Supplementary Information
Genes (64): ANG SLC20A1 CENPF GYPE CSPG4 RAI2 MACF1 TBX19 MYRF ACSM5 JUN TNFRSF1B NDUFA2 CAVIN1 ARRB1 RDH11 IFITM1 CALCA KIAA0040 TRIP10 SOCS3 UTP18 RIN2 TRIM33 NLGN3 HSPA2 CYP4F2 ZC3H15 BCAM ZFP36 TRAPPC14 CSNK1D MARK3 FOXJ3 TEFM ST6GALNAC2 PGAM2 ERAL1 PRSS23 COIL GUK1 STX17 LRCH4 GJA1 SFPQ SMAD1 WDR11 MICB DALRD3 ISG20 TAF11 NMT2 MPZ CDC42BPB SCAF11 TGOLN2 ARB2A NDUFB1 XRCC2 VAMP5 WWOX ZNF551 TNFRSF1A JUNB

Column: 41598_2023_30904_MOESM1_ESM.docx-1-Down-regulated_DEGs
Caption: further identified 924 DEGs, including 512 upregulated DEGs and 403 down-regulated DEGs. Supplementary Table **S1**  Supplementary Information
Genes (51): PEBP1 ATP6V1B2 AP2A2 APOO OSBPL9 BRAP CDC40 MAP2K1 LAMTOR3 GSTM3 MRPL40 SEC31A RWDD2B SGCE SF3B1 BCAS2 HSD17B4 ACO2 USP8 MAP1LC3B PRR11 MTX2 MCCC1 RWDD2A ATP1A1 RAD51C ANKRD49 TUBA1C ECHDC1 SCG5 ZWINT THY1 UNC13A DUSP6 SLC35B1 HLF PEX11B NDUFV2 SRP54 LAMB1 PCDH8 CACNG3 DHRS7 ITPKA HRG AMD1 PRMT7 NSG1 TRO ZNF34 HNRNPL

Column: 41598_2023_30904_MOESM1_ESM.docx-1-Down-regulated_DEGs_1
Caption: further identified 924 DEGs, including 512 upregulated DEGs and 403 down-regulated DEGs. Supplementary Table **S1**  Supplementary Information
Genes (51): LRP2BP KCNH1 USP9Y FAM216A KCNA4 ZNF665 HARS2 UBE2V2 RPS7 USP39 CA10 UBE2N ACTR3B GPRASP1 CYRIA PNMA8A UBE2L3 DYRK4 ZMAT4 SPINT2 RBFOX1 DHCR24 CHGB MMP25 MICAL2 COX5B ZNF12 STAR SERPINF1 BDNF XPC PDE6H PSMD7 THYN1 CDC37L1 RER1 MRPS28 COPS3 PNN PSME1 C2orf42 BTN3A3 EIF2S1 MAP2K4 TMEM168 SNRPA GPR63 ATP5F1C CDH13 POLR2C HNRNPA0

Column: 41598_2023_30904_MOESM1_ESM.docx-1-Down-regulated_DEGs_2
Caption: further identified 924 DEGs, including 512 upregulated DEGs and 403 down-regulated DEGs. Supplementary Table **S1**  Supplementary Information
Genes (51): RPH3A FXYD7 TAGLN3 FBXO34 CDH10 TUBB3 KCNK7 MRPL9 HEXB CTPS1 ACTR1B SERPINI1 GABRG3 PFDN5 RLF RIT2 SNAP91 ZNF706 CAP1 BMPR2 ADK IARS1 GLA CYFIP2 ANKRD11 PPA1 ORC3 GSTT2 RGS4 RPL6 TUBA4A EPB41L3 KCNF1 CDC7 METTL3 CDC37 UQCRC1 CITED1 SORL1 KPNA2 CAMK1G FAU ADRA1B NXT1 COXFA4 GABARAPL2 OSBPL3 CORO1C GYG1 FKBP1B REEP1

Column: 41598_2023_30904_MOESM1_ESM.docx-1-Down-regulated_DEGs_3
Caption: further identified 924 DEGs, including 512 upregulated DEGs and 403 down-regulated DEGs. Supplementary Table **S1**  Supplementary Information
Genes (50): PPP1CB RRAGA NDUFA9 NDUFAB1 ALAS1 MLLT11 HTR2A MTSS1 TSC1 UBC TM9SF2 MRPS17 HMGN2 PNOC PPP3CA FAM20B RNF146 GSTA4 SLC9A6 ENO2 ATP6V1G2 CRYM PPCS PFN2 CRMP1 GTF3C1 PRDX1 PAK3 GLRX RBMS1 SUPV3L1 DCLK1 ZC3H14 SH3GLB1 GNB5 GNG3 PHF14 ATOX1 GLRB SUCLA2 CCNH HCCS SLC30A3 E2F5 CCNA1 LAMP5 ARGLU1 SULT4A1 CISD1 EIF3G

Column: 41598_2023_30904_MOESM1_ESM.docx-1-Down-regulated_DEGs_4
Caption: further identified 924 DEGs, including 512 upregulated DEGs and 403 down-regulated DEGs. Supplementary Table **S1**  Supplementary Information
Genes (50): SIAH2 PUM1 LAGE3 MPP1 FSD1 CARTPT BEX4 NDRG4 SNX3 IMMT MAP3K12 INA RTN1 DZIP3 INSIG2 ASCC3 MOB4 SEPHS1 DDX46 SNRPC MEF2C CORO2B CCT7 MMADHC KBTBD11 TUBB4B PSMG2 QSOX1 PKM LMO4 CHMP5 ACTR10 STYK1 ACTL6B RNF111 RPL19 DNASE1L2 CDK7 CRHBP MRPL46 P4HTM BSN SPOCK3 GABBR2 EPM2AIP1 MAPK10 FHL2 RAP2C ATP5IF1 SLC25A4

Column: 41598_2023_30904_MOESM1_ESM.docx-1-Down-regulated_DEGs_5
Caption: further identified 924 DEGs, including 512 upregulated DEGs and 403 down-regulated DEGs. Supplementary Table **S1**  Supplementary Information
Genes (50): CD200 DYNLT3 RABGGTB NIF3L1 SCG2 ITPR1 MAGED2 GOT1 AP2S1 HSPB3 TALDO1 SNX10 CMAS WDR37 MDH1 EXTL2 DAD1 ARC NSG2 NME1 TPX2 CREG1 IL27RA MAGED1 PSMB7 SAP130 CUTC MKKS SCN3B NRGN CAPRIN2 UGP2 CALM1 CCK MDH2 COPS5 CEP15 MOCS2 KIZ MEAF6 COG7 DHRS7B ZNF415 STMN2 PDCD6IP ATP5MJ EIF2B3 NHP2 PSMD12 UQCRC2

Column: 41598_2023_30904_MOESM1_ESM.docx-1-Down-regulated_DEGs_6
Caption: further identified 924 DEGs, including 512 upregulated DEGs and 403 down-regulated DEGs. Supplementary Table **S1**  Supplementary Information
Genes (49): NRN1 ATXN10 UQCRFS1 FIG4 GUCY1B1 VSNL1 UNC13B NDN MKRN1 NPY5R NCOA4 GLIPR1 FADS3 TMEM14A PRKCZ CALB1 COPS7A STAT4 KARS1 CDC42 DECR1 ATP6V0B SLC67A2 FCER1G NSA2 MTPAP SLC25A3 UBL3 SLIT3 PGM3 NRIP3 NPTX2 CTSB ZMYND11 RPA3 C11orf24 ATP5F1B RASA1 EEF1A2 RGS2 TSR1 SNCA SST PARP2 MFF IPO7 PGAP4 KIFAP3 FABP3

Column: 41598_2023_30904_MOESM1_ESM.docx-1-Down-regulated_DEGs_7
Caption: further identified 924 DEGs, including 512 upregulated DEGs and 403 down-regulated DEGs. Supplementary Table **S1**  Supplementary Information
Genes (49): MTHFD1 ANKRD6 C1orf216 NAP1L1 SNAP25 RAB27B NT5M OSTF1 PTPN3 UCHL1 RRAGB AMPH RAB15 PJA1 MRPL48 NOP10 AARS1 NARS1 PCYOX1L DHX16 OPN3 TMBIM4 DNTTIP2 ETFDH EPCAM UBE2D2 IST1 TASP1 SIRT3 ATP6V1A GOT2 NMU ZBBX PPP1R7 CX3CL1 RPL24 NEUROD6 MRPL15 CD2BP2 MADD EGR2 IP6K2 SPOCK1 FBXL2 NUDT9 FGF12 EDC3 SF3B5 SLIT2

Column: 41598_2023_30904_MOESM1_ESM.docx-2-List_of_BC_Ranking_Algorithm_1
Caption: further identified 924 DEGs, including 512 upregulated DEGs and 403 down-regulated DEGs. Supplementary Table **S1**  Supplementary Information
Genes (25): CARM1 SNCA IGF1 PRMT1 PTEN SOX9 EIF2S1 CDC42 NHP2 APP EP300 CALM1 PSMD4 ITPR1 SNAP25 CCT7 VAPA CYCS GNB5 MAPT JUN UBC BDNF PKM CAV1

Column: 41598_2023_30904_MOESM1_ESM.docx-2-List_of_BC_Ranking_Algorithm_4
Caption: further identified 924 DEGs, including 512 upregulated DEGs and 403 down-regulated DEGs. Supplementary Table **S1**  Supplementary Information
Genes (25): NTRK2 ENO2 PPIG MYO1C MFN2 XRCC6 MT2A ABL1 PSMD7 POLR2C COL1A1 ACO2 ATP6V1A RAF1 DVL1 KARS1 HDAC2 MAP2K1 ATP5F1B ATOX1 NME1 STAT5A ARRB1 RBFOX1 PEBP1

Column: 41598_2023_30904_MOESM1_ESM.docx-2-List_of_BC_Ranking_Algorithm_7
Caption: further identified 924 DEGs, including 512 upregulated DEGs and 403 down-regulated DEGs. Supplementary Table **S1**  Supplementary Information
Genes (25): TUBA4A THY1 ATP5F1C PPA1 WDR12 ADK CASP7 COPS5 CSNK1D TAGLN3 EPB41 APOD CXCR4 HSP90B1 CHD4 PFDN5 MAPK10 RPS7 TOP1 H2AC6 MEF2C SF3B1 RBM25 KPNA2 PPP1CB

Column: 41598_2023_30904_MOESM1_ESM.docx-2-List_of_BC_Ranking_Algorithm_10
Caption: further identified 924 DEGs, including 512 upregulated DEGs and 403 down-regulated DEGs. Supplementary Table **S1**  Supplementary Information
Genes (25): PRKDC PUM1 JAK2 A2M PRKCZ WDR82 COXFA4 PI4K2A AMPH IQGAP1 GABARAPL2 DNMT3B CDK7 GNG3 DDX24 TNFRSF1A IMMT FAU TLN1 CDC40 GOT2 HSD17B4 GJA1 WDR37 CUX1

Column: 41598_2023_30904_MOESM1_ESM.docx-3-List_of_Degree_Ranking_Algorithm_1
Caption: further identified 924 DEGs, including 512 upregulated DEGs and 403 down-regulated DEGs. Supplementary Table **S1**  Supplementary Information
Genes (25): SNAP25 NTRK2 CDC42 EIF2S1 PSMD7 ACO2 PTEN SNCA MAPT ATP5F1C NHP2 BDNF ATP5F1B CYCS CCT7 EP300 MAP2K1 CAV1 JUN APP HDAC2 IGF1 UBC PSMD4 PKM

Column: 41598_2023_30904_MOESM1_ESM.docx-3-List_of_Degree_Ranking_Algorithm_4
Caption: further identified 924 DEGs, including 512 upregulated DEGs and 403 down-regulated DEGs. Supplementary Table **S1**  Supplementary Information
Genes (25): ABL1 CALM1 MRPL15 CXCR4 ENO2 NDUFA9 UQCRC1 PFDN5 MDH2 RPS7 XRCC6 RAF1 WDR12 MDH1 PSMD12 NDUFAB1 RPL6 CHD4 JAK2 RPS19 EIF3G COPS5 POLR2C FAU MFN2

Column: 41598_2023_30904_MOESM1_ESM.docx-3-List_of_Degree_Ranking_Algorithm_7
Caption: further identified 924 DEGs, including 512 upregulated DEGs and 403 down-regulated DEGs. Supplementary Table **S1**  Supplementary Information
Genes (25): UQCRFS1 SF3B1 UBE2V2 ITPR1 UTP18 IQGAP1 UQCRC2 KARS1 RPL19 PEBP1 UBE2N SOX9 NME1 COXFA4 STAT5A ATP6V1A SLC25A3 MAPK10 SPI1 PRKDC H2AC6 ARRB1 HSP90B1 RPS21 NSA2

Column: 41598_2023_30904_MOESM1_ESM.docx-3-List_of_Degree_Ranking_Algorithm_10
Caption: further identified 924 DEGs, including 512 upregulated DEGs and 403 down-regulated DEGs. Supplementary Table **S1**  Supplementary Information
Genes (25): GOT2 TSR1 DDX56 CTPS1 WAS ATP5F1E UCHL5 SDAD1 GJA1 PRMT1 MAP1B TOP1 RBM25 PIK3CB SOCS3 STMN2 SIRT3 IMMT VAPA IARS1 PPA1 DDX24 GNB5 CDK7 CDC25A

Column: 41598_2023_30904_MOESM1_ESM.docx-4-List_of_Closeness_Ranking_Algorithm_1
Caption: further identified 924 DEGs, including 512 upregulated DEGs and 403 down-regulated DEGs. Supplementary Table **S1**  Supplementary Information
Genes (25): APP PKM MAP2K1 ABL1 CYCS IGF1 MAPT EP300 PTEN JUN PSMD7 EIF2S1 NTRK2 UBC RAF1 BDNF CDC42 ATP5F1B PSMD4 SNCA CAV1 HDAC2 SNAP25 CCT7 ITPR1

Column: 41598_2023_30904_MOESM1_ESM.docx-4-List_of_Closeness_Ranking_Algorithm_4
Caption: further identified 924 DEGs, including 512 upregulated DEGs and 403 down-regulated DEGs. Supplementary Table **S1**  Supplementary Information
Genes (25): PRKCZ HSP90B1 KARS1 NHP2 NME1 MAP1LC3B MAPK10 H2AC6 TUBB3 JAK2 CALM1 ENO2 XRCC6 SIRT3 PSMD12 POLR2C ARRB1 UCHL1 CXCR4 ACO2 IQGAP1 PRKDC SIRT5 COPS5 MFN2

Column: 41598_2023_30904_MOESM1_ESM.docx-4-List_of_Closeness_Ranking_Algorithm_7
Caption: further identified 924 DEGs, including 512 upregulated DEGs and 403 down-regulated DEGs. Supplementary Table **S1**  Supplementary Information
Genes (25): EGR2 EEF1A2 TSC2 PPP1CB VAPA SOX9 GJA1 ATP5F1C TNFRSF1A RPL6 PEBP1 TUBA4A PRDX1 CDC25A DVL1 TOP1 RPS7 NCOR2 STAT5A NDUFAB1 GNB5 CHD4 PSMB7 CSK PRMT1

Column: 41598_2023_30904_MOESM1_ESM.docx-4-List_of_Closeness_Ranking_Algorithm_10
Caption: further identified 924 DEGs, including 512 upregulated DEGs and 403 down-regulated DEGs. Supplementary Table **S1**  Supplementary Information
Genes (25): CASP7 HDAC5 NDUFA9 PIK3CB SLC2A1 RPL19 PPP3CA FAU CDK7 CEBPB RPS19 UBE2V2 GABARAPL2 GOT2 MDH1 MAP2K4 RPS21 STMN2 SFPQ KPNA2 COXFA4 TAGLN3 EIF3G PML HSPB3

Column: 41598_2023_30904_MOESM1_ESM.docx-5-List_of_MCC_Ranking_Algorithm_1
Caption: further identified 924 DEGs, including 512 upregulated DEGs and 403 down-regulated DEGs. Supplementary Table **S1**  Supplementary Information
Genes (25): UQCRC2 UQCRFS1 NDUFAB1 NHP2 CYCS SUCLA2 MDH1 NDUFA9 RPS21 ACO2 RPS7 NDUFV2 RPS19 RPL19 SLC25A4 RPL6 MDH2 UQCRC1 ATP5F1C ATP5F1B COXFA4 NDUFA2 COX5B SLC25A3 RPL24

Column: 41598_2023_30904_MOESM1_ESM.docx-5-List_of_MCC_Ranking_Algorithm_4
Caption: further identified 924 DEGs, including 512 upregulated DEGs and 403 down-regulated DEGs. Supplementary Table **S1**  Supplementary Information
Genes (25): PSMD12 EIF3G RRP1 DDX24 PSMD4 DNTTIP2 DDX56 TSR1 NSA2 WDR12 CCT7 PTEN PSMD7 SDAD1 UBC MRPL15 FAU UTP18 PFDN5 TEX10 EIF2S1 ATP5F1E IMMT PSMB7 NSUN6

Column: 41598_2023_30904_MOESM1_ESM.docx-5-List_of_MCC_Ranking_Algorithm_7
Caption: further identified 924 DEGs, including 512 upregulated DEGs and 403 down-regulated DEGs. Supplementary Table **S1**  Supplementary Information
Genes (25): ATP6V0B TCIRG1 APOO DAP3 MRPL48 PPA1 LAMTOR3 MRPL40 CDC25A GOT2 MRPL46 MRPS28 ATP6V1A RUNX3 MRPL20 ATP6V1G2 MRPL9 CTPS1 PSME1 PSMD5 RRAGA ATP6V1B2 FTSJ1 NDUFB1 RRAGB

Column: 41598_2023_30904_MOESM1_ESM.docx-5-List_of_MCC_Ranking_Algorithm_10
Caption: further identified 924 DEGs, including 512 upregulated DEGs and 403 down-regulated DEGs. Supplementary Table **S1**  Supplementary Information
Genes (25): JUN RAF1 STMN2 NEFM MAP1B JAK2 UCHL1 MAPT NTRK2 CDC42 SRP54 APP MAP2K1 CSK PEBP1 BDNF IGF1 ENO2 EEF1A2 UCHL5 TUBB3 ITFG2 MRPS17 SNCA SNAP25

Column: 41598_2023_30904_MOESM1_ESM.docx-6-List_of_MNC_Ranking_Algorithm_1
Caption: further identified 924 DEGs, including 512 upregulated DEGs and 403 down-regulated DEGs. Supplementary Table **S1**  Supplementary Information
Genes (25): SNAP25 BDNF EP300 UBC ATP5F1C CYCS PSMD7 EIF2S1 NHP2 APP IGF1 CAV1 SNCA MAP2K1 ACO2 NTRK2 PKM MAPT JUN PSMD4 RAF1 ATP5F1B CDC42 CCT7 PTEN

Column: 41598_2023_30904_MOESM1_ESM.docx-6-List_of_MNC_Ranking_Algorithm_4
Caption: further identified 924 DEGs, including 512 upregulated DEGs and 403 down-regulated DEGs. Supplementary Table **S1**  Supplementary Information
Genes (25): FAU MDH1 NDUFA9 POLR2C ENO2 ABL1 CXCR4 JAK2 HSP90B1 MRPL15 UQCRC2 MFN2 CHD4 UQCRC1 UBE2N PSMD12 XRCC6 RPL6 WDR12 PFDN5 RPS19 RPS7 NDUFAB1 MDH2 HDAC2

Column: 41598_2023_30904_MOESM1_ESM.docx-6-List_of_MNC_Ranking_Algorithm_7
Caption: further identified 924 DEGs, including 512 upregulated DEGs and 403 down-regulated DEGs. Supplementary Table **S1**  Supplementary Information
Genes (25): CDC25A NSA2 UBE2V2 NME1 RPL19 RBM25 RPS21 STMN2 SPI1 COPS5 UTP18 STAT5A ITPR1 COXFA4 ARRB1 SF3B1 PRKDC TSR1 UQCRFS1 CDK7 IQGAP1 CALM1 EIF3G MAPK10 SOX9

Column: 41598_2023_30904_MOESM1_ESM.docx-6-List_of_MNC_Ranking_Algorithm_10
Caption: further identified 924 DEGs, including 512 upregulated DEGs and 403 down-regulated DEGs. Supplementary Table **S1**  Supplementary Information
Genes (25): EGR2 SDAD1 DDX24 DDX56 SNAP91 COX5B ATP5F1E PSMB7 SLC25A3 NDUFV2 PIK3CB GNG3 SIRT3 GJA1 TSC2 GOT2 CTPS1 KARS1 H2AC6 CSK IARS1 UCHL5 TUBB3 WAS UCHL1

Column: 41598_2023_30904_MOESM1_ESM.docx-7-List_of_Stress_Ranking_Algorithm_1
Caption: further identified 924 DEGs, including 512 upregulated DEGs and 403 down-regulated DEGs. Supplementary Table **S1**  Supplementary Information
Genes (25): ACO2 CCT7 IGF1 CAV1 SNCA CYCS PKM PSMD4 JUN ITPR1 NHP2 EIF2S1 MAPT CALM1 NTRK2 BDNF CDC42 MAP2K1 UBC ATP5F1B PTEN SNAP25 APP EP300 SOX9

Column: 41598_2023_30904_MOESM1_ESM.docx-7-List_of_Stress_Ranking_Algorithm_4
Caption: further identified 924 DEGs, including 512 upregulated DEGs and 403 down-regulated DEGs. Supplementary Table **S1**  Supplementary Information
Genes (25): GNB5 HDAC2 CXCR4 ATP5F1C POLR2C NME1 RAF1 XRCC6 CARM1 COL1A1 STAT5A KARS1 VAPA ABL1 COPS5 PSMD7 PEBP1 RPS7 RBFOX1 PRMT1 ENO2 ARRB1 MFN2 ATP6V1A WDR12

Column: 41598_2023_30904_MOESM1_ESM.docx-7-List_of_Stress_Ranking_Algorithm_7
Caption: further identified 924 DEGs, including 512 upregulated DEGs and 403 down-regulated DEGs. Supplementary Table **S1**  Supplementary Information
Genes (25): FAU H2AC6 PRKDC RPS19 THY1 TUBA4A PFDN5 MEF2C HSP90B1 SF3B1 JAK2 PPP1CB RPL6 CSNK1D NDUFA9 RPL19 TOP1 RRP1 MT2A PPA1 ATOX1 NDUFAB1 CHD4 RBM25 IQGAP1

Column: 41598_2023_30904_MOESM1_ESM.docx-7-List_of_Stress_Ranking_Algorithm_10
Caption: further identified 924 DEGs, including 512 upregulated DEGs and 403 down-regulated DEGs. Supplementary Table **S1**  Supplementary Information
Genes (25): WDR37 UBE2V2 GNG3 DDX24 PPIG SIRT3 TLN1 ADK TNFRSF1A UTP18 EPB41 GJA1 MRPL15 COXFA4 MDH1 MYO1C KPNA2 MAPK10 TAGLN3 PRKCZ CDK7 GOT2 IMMT DVL1 PSMD12

Column: 41598_2023_30904_MOESM1_ESM.docx-8-Lasso_1
Caption: further identified 924 DEGs, including 512 upregulated DEGs and 403 down-regulated DEGs. Supplementary Table **S1**  Supplementary Information
Genes (27): HSPB3 MTSS1 SST TMEM106C HRG CBR4 SLC25A46 TMBIM4 RRAGB SLIT3 SEMA6A FCER1G ID1 CYP4A11 ATP6V1A PDE6H KCNE4 IL27RA CCNC ZC3H15 KCNK7 MT1M DSTYK PUM1 SLC67A2 RAB27B PMEPA1

Column: 41598_2023_30904_MOESM1_ESM.docx-9-Ridge_1
Caption: further identified 924 DEGs, including 512 upregulated DEGs and 403 down-regulated DEGs. Supplementary Table **S1**  Supplementary Information
Genes (42): COLEC12 MAP1B DUSP6 ADRA1B ZNF639 SST FOXD1 FABP3 SEMA6A PNOC FUT6 ID1 FBXO38 CDC25A TMF1 UNC13A LTK PAX5 NT5M DNASE1L2 SLC12A9 PDE6H LTF COPE SLC25A46 MKRN3 DLGAP2 ACO2 NRIP2 NEU3 E2F5 RHOQ VCAM1 PPIG FCER1G FDFT1 ZNF274 MED14 PNMA3 MYRF PTAFR KIFC3
